Paper: PMC8273304
Gene lists read by software from the paper's tables and supplementary files (Rummagene). Names were converted to human gene symbols, whatever the organism studied; row order is not kept.

Column: fcell-09-699374.nxml--Genes
Caption: al., 2019. DNA methylation regulates various cerebrovascular diseases, such as stroke, dementia, and AD (**Table 4**)  DNA methylation in vascular aging-related cerebrovascular diseasesCBSTMApoEABCG1CDKN2BPPM1ATRAF3LINE-1MTRNR2L8ANK1RHBDF2ABCA7RPL13,CDH23ANKRD30B
Genes (9): ABCA7, ABCG1, ANK1, ANKRD30B, CBS, CDKN2B, PPM1A, RHBDF2, TRAF3
